Paper: PMC10067935 (part 1 of 4)
Gene lists read by software from the paper's tables and supplementary files (Rummagene). Names were converted to human gene symbols, whatever the organism studied; row order is not kept.

Column: 41598_2023_32569_MOESM1_ESM.xlsx-S2_Table_Immunochip_Genes-S2_Table_List_of_all_Immunochip_SNP-predicted_genes_by_discovery_method_source_and_ancestral_designation
Caption: were in coding regions (3′UTRs, 5′UTRs, synonymous and non-synonymous) (Fig. 1B and Supplemental Table **S1**)  Supplementary Tables
Genes (2200): ABCA7, ABCB1, ABCB5, ABCC4, ABCG4, ABHD14A, ABHD5, ABHD6, ABRACL, ABT1, ABTB2, ACAN, ACBD3, ACOX2, ACOXL, ACP1, ACSL6, ACSS2, ACTR1A, ACTR2, ACTRT2, ACTRT3, ADA, ADAD1, ADAM15, ADAM23, ADAMTS3, ADAMTS9, ADAMTSL1, ADAMTSL3, ADCK5, ADCY7, ADCYAP1R1, ADGB, ADGRL3, ADNP, ADO, ADORA3, ADPRH, ADSS1, AFF3, AFMID, AGAP1, AGAP3, AGAP5, AGBL2, AGTRAP, AHI1, AICDA, AIPL1, AIRE, AKAP11, AKAP3, AKIRIN2, AKT1, ALB, ALDH1A3, ALDH2, ALDH9A1, ALG2, ALKAL2, ALOX15, ALPK3, ALPL, AMH, AMPH, AMT, ANAPC1, ANAPC15, ANAPC16, ANG, ANGEL1, ANK3, ANKRD17, ANKRD27, ANKRD44, ANKRD55, ANO1, ANO10, ANO2, ANO7, ANOS1, ANP32B, ANXA6, AP3B2, AP3D1, AP4B1, AP5B1, APEX1, APH1B, APIP, APLP1, APOB, APOBEC4, APOE, ARFRP1, ARHGAP17, ARHGAP27, ARHGAP31, ARHGAP33, ARHGAP4, ARHGAP44, ARHGAP45, ARHGEF2, ARHGEF25, ARHGEF26, ARHGEF7, ARID3A, ARID5B, ARL1, ARL11, ARL14EP, ARL17B, ARL3, ARL4C, ARL4D, ARL5A, ARL6IP4, ARMC1, ARMC2, ARMC5, ARMC7, ARNT2, ARPC2, ARPC5, ARRB2, ARRDC2, ARSF, ARSI, ART3, AS3MT, ASAP3, ASB1, ASB15, ASB16, ASB3, ASB7, ASCC1, ASCC2, ASCL2, ASGR2, ASIP, ASNSD1, ATF4, ATF6, ATG16L2, ATG5, ATG7, ATOH7, ATP23, ATP2A2, ATP5MG, ATP5PD, ATP6V0A2, ATP6V0D1, ATXN1, ATXN2, AUH, AVPR2, B3GALT5, B3GNT2, B4GALNT1, B4GALNT4, B4GALT3, BACH2, BAG2, BAIAP2L1, BANK1, BATF, BCAR1, BCAS4, BCAT1, BCKDK, BCL10, BCL2L11, BCL2L15, BCL6, BCL9L, BCR, BDH2, BEND3, BEST1, BICC1, BLK, BLTP1, BLTP3A, BNIP2, BOLL, BRAP, BRCA1, BRCC3, BRD7, BRIX1, BTBD3, BTG1, BTN1A1, BTN2A1, BTN2A2, BTN3A2, C10orf105, C12orf43, C15orf62, C19orf44, C1QA, C1QB, C1QC, C1QTNF2, C1QTNF5, C1QTNF6, C1orf105, C1orf167, C1orf226, C1orf52, C1orf53, C2CD4A, C2orf42, C3orf18, C5, C5orf52, C6, C6orf141, C6orf163, CA10, CABCOCO1, CABP7, CACNA1C, CACNA1S, CACNA2D2, CACNA2D3, CACNB1, CACNG3, CADM1, CADM4, CALHM5, CALHM6, CALR, CALU, CAMK2D, CAMKK2, CAMP, CAMTA2, CAPRIN1, CARD9, CARM1, CARMIL1, CASKIN2, CASP1, CASP10, CASP8, CASQ1, CASR, CAST, CASTOR2, CAT, CATSPERQ, CAVIN1, CBFA2T2, CBLIF, CBLN2, CBX7, CCDC110, CCDC112, CCDC116, CCDC122, CCDC136, CCDC146, CCDC170, CCDC171, CCDC18, CCDC200, CCDC50, CCDC61, CCDC69, CCDC7, CCDC8, CCDC88B, CCDC92, CCDC9B, CCL15, CCL17, CCL22, CCL7, CCL8, CCNB1IP1, CCND1, CCNJL, CCNO, CCNT2, CCR10, CCR6, CCR7, CCR9, CD164, CD2, CD226, CD244, CD247, CD276, CD38, CD3E, CD40, CD44, CD5, CD6, CD69, CD74, CD80, CD86, CD9, CD99, CDC123, CDC16, CDC20B, CDC25A, CDC37, CDC42BPA, CDC42SE2, CDC6, CDC73, CDCA2, CDCP1, CDH1, CDH12, CDH17, CDH23, CDH8, CDHR4, CDK2AP1, CDK3, CDK5RAP3, CDKAL1, CDKL3, CDKN1A, CEBPB, CEBPG, CELF2, CENATAC, CENPL, CENPQ, CENPW, CEP128, CEP192, CEP250, CEP290, CEP43, CEP57L1, CEP68, CEP72, CEP89, CEP97, CERS3, CFAP119, CFAP206, CFAP263, CFAP410, CFAP68, CFAP97D2, CFH, CFHR1, CFHR3, CFHR4, CHAC1, CHAMP1, CHCHD2, CHCHD7, CHD7, CHERP, CHIT1, CHP1, CHRDL2, CHRFAM7A, CHRNB2, CHST3, CHSY1, CHURC1, CHURC1-FNTB, CIAPIN1, CILK1, CIPC, CISD1, CISD2, CKMT1A, CLCN6, CLDN11, CLDN23, CLEC10A, CLEC12A, CLEC12B, CLEC16A, CLEC1B, CLEC4A, CLEC4D, CLEC4E, CLEC6A, CLIC2, CLMB, CLN3, CLNK, CLPTM1, CLVS1, CLYBL, CMYA5, CNDP1, CNGA1, CNGB1, CNIH3, CNKSR1, CNN2, CNRIP1, COA3, COBL, COL4A2, COL6A3, COL9A1, COLGALT2, COMMD7, COMMD8, COPA, COQ10B, COQ8A, COQ9, COTL1, COX17, COX4I1, COX5A, COX6A2, COX6B1, COX7B2, CPLANE1, CPLX3, CPNE5, CPPED1, CPS1, CPSF1, CPSF6, CR1, CR2, CRHR1, CRPPA, CRYAB, CSK, CSMD1, CTDSP1, CTDSPL2, CTLA4, CTNNA3, CTNNAL1, CTNS, CTRB1, CTRB2, CTRL, CTSA, CTSB, CTSH, CTXN3, CUX1, CUX2, CX3CL1, CX3CR1, CXCL16, CXCR1, CXCR5, CYB561D2, CYBRD1, CYLD, CYS1, CZIB, DAGLA, DALRD3, DARS1, DARS2, DCAF16, DCLRE1B, DCPH1, DCPS, DCTN4, DDIT4, DDX27, DDX46, DDX55, DDX6, DEF6, DEFB1, DEFB134, DEMA1, DENND1A, DENND6A, DEPDC1B, DEPTOR, DEXI, DGAT2, DGKH, DGKQ, DHCR7, DHX29, DHX8, DIPK1A, DIRAS2, DISP2, DKC1, DKKL1, DLC1, DLD, DLEU7, DLG1, DLG5, DLGAP4, DLL4, DLX2, DMRTA1, DNA2, DNAAF10, DNAAF3, DNAH10, DNAH6, DNAJB12, DNAJC15, DNASE1L1, DNASE2, DNLZ, DNM3, DNMT3A, DNMT3B, DNMT3L, DOCK3, DOCK5, DOCK8, DOCK9, DOK4, DOK6, DOK7, DOT1L, DPAGT1, DPEP3, DPP6, DPY19L1, DPYD, DPYSL4, DR1, DRC3, DSE, DST, DTX2, DUS2, DUSP10, DUSP12, DUSP18, DYNC1I2, DYNC2LI1, DYNLRB1, DYRK4, DYTN, E2F1, E2F2, EBF1, EBPL, EDDM3A, EDEM2, EDNRB, EDRF1, EEA1, EEPD1, EFCAB13, EFNA1, EFNA5, EGFR, EGR2, EHF, EID3, EIF1, EIF1AD, EIF3C, EIF3CL, EIF3E, EIF4EBP2, EIF5A, EIF6, ELK3, ELL, ELMO1, ELMO2, ELMO3, ELOVL7, ELP1, ELP3, EMC8, EML2, ENG, ENO3, ENOX1, ENTHD1, ENTR1, ENTREP3, EPB41L2, EPB41L4A, EPHA8, EPHB2, EPS15L1, EPS8L2, EPSTI1, ERAP1, ERAP2, ERBB2, ERBB3, ERC1, ERCC1, ERCC8, ERI1, ESRP2, ETHE1, ETS1, ETV2, ETV6, ETV7, EVC2, EVI5, EXD1, EXOC2, EXTL1, EYS, F11R, F5, F8, F8A1, FAAP24, FADS1, FADS2, FADS3, FAM107A, FAM120A, FAM120AOS, FAM120B, FAM124A, FAM149B1, FAM162B, FAM163B, FAM167A, FAM170B, FAM177A1, FAM181B, FAM184B, FAM193A, FAM216A, FAM216B, FAM219B, FAM3A, FAM47E, FAM50A, FAM76B, FANCE, FARP1, FARP2, FARS2, FARSA, FASLG, FBF1, FBN3, FBRS, FBXL6, FBXO31, FBXO40, FBXO48, FBXO9, FBXW12, FBXW2, FCER1G, FCGR2A, FCGR2C, FCGR3B, FCGRT, FCHO1, FCHO2, FCRL1, FCRL5, FCRLA, FCRLB, FDFT1, FDX2, FEN1, FGFRL1, FHIT, FIGNL1, FKBP8, FKRP, FLACC1, FLI1, FLNB, FLNC, FLT1, FMN2, FMNL1, FN3KRP, FNDC9, FNIP1, FOXB1, FOXC2, FOXF1, FOXP4, FOXR1, FOXRED1, FRMD4A, FRMD4B, FRMD5, FTO, FUCA2, FUNDC2, FURIN, FUS, FUT2, G3BP1, GAB3, GABRA4, GABRB1, GAD1, GAK, GALC, GALK1, GALNT1, GALNT2, GALNT8, GARIN1A, GAS6, GBX1, GCDH, GDF5, GDI2, GEM, GEMIN4, GFI1, GFOD2, GFRA4, GGA2, GGA3, GGT7, GGTA1, GIMAP1, GIMAP4, GIMAP5, GIMAP6, GIMAP7, GIMAP8, GIN1, GINS2, GJA5, GJB6, GJD3, GLIS3, GLS, GLT1D1, GLTP, GLUL, GNG2, GNPDA1, GOLGA6L4, GOLGB1, GP1BA, GPATCH1, GPC5, GPN3, GPR160, GPR18, GPR183, GPR25, GPR39, GPR65, GPRC5C, GPSM1, GPX3, GPX4, GRAP2, GRB10, GRHL1, GRIK4, GRIN3B, GRM2, GRM4, GRM7, GRPEL1, GSDMA, GSDMB, GSE1, GSN, GSS, GSTA1, GSTZ1, GTF2H1, GTF2H5, GTF2I, GTF2IRD2, GTF3C3, GULP1, GZMA, H1-2, H1-4, H1-6, H2AB1, H2AC11, H2AC6, H2AC7, H2AX, H2BC11, H2BC12, H2BC15, H2BC17, H2BC3, H3-3A, H3-3B, H3C10, H3C12, H3C6, H3C8, H4C3, H4C7, H4C8, H4C9, HAUS5, HCAR1, HCAR3, HCFC1, HCLS1, HDAC7, HDAC9, HDLBP, HEATR3, HECTD4, HEMK1, HERC5, HERC6, HFE, HGH1, HIC2, HIF3A, HINFP, HINT1, HINT3, HIP1, HIP1R, HLCS, HLF, HMBS, HMGCLL1, HMGN1, HMGN4, HNF1A, HNF4G, HOOK2, HOXA1, HOXA2, HOXA5, HOXA7, HOXC9, HPS5, HRAS, HS3ST1, HS3ST2, HS3ST4, HS6ST1, HSD11B2, HSD3B7, HSPA6, HSPB6, HSPB9, HSPBP1, HSPD1, HSPE1, HSPG2, HTD2, HTR1D, HTR5A, HTRA1, HVCN1, HYAL1, HYAL3, IBSP, ICA1, ICAM1, ICAM4, ICAM5, ICOS, ICOSLG, IDNK, IDUA, IFI16, IFI30, IFI35, IFI44L, IFI6, IFIH1, IFIT1, IFNG, IFNL1, IFNL2, IFT54, IFT81, IFT88, IGFBP3, IGFBP4, IGFLR1, IGSF3, IGSF5, IHO1, IKBKB, IKBKE, IKZF1, IKZF2, IKZF3, IKZF4, IL10, IL10RA, IL11RA, IL12A, IL12RB1, IL12RB2, IL15RA, IL17D, IL17RD, IL18BP, IL18R1, IL1A, IL1B, IL1R1, IL1R2, IL1RAPL1, IL1RN, IL2, IL21, IL21R, IL27, IL2RA, IL33R, IL36A, IL36B, IL36RN, IL37, IL38, IL4, IL6R, IL7, IL7R, ILF3, ILRUN, IMPG2, INAFM1, INAVA, INF2, INKA1, INO80, INO80D, INPP5E, INSIG2, INSL4, INSYN1, INTS11, IPCEF1, IPMK, IPO5, IPO8, IPO9, IQCB1, IRAG1, IRAK1, IRF2BPL, IRF4, IRF5, IRF7, IRF8, IRGM, IRGQ, ISLR2, ISM1, ITCH, ITGAD, ITGAM, ITGAX, ITGB1, ITIH2, ITLN2, ITPR2, IZUMO4, JADE2, JAK2, JAK3, JAKMIP3, JARID2, JAZF1, JMJD1C, JPH1, KANK1, KANSL1, KASH5, KAT8, KAZN, KCNB1, KCNG1, KCNH2, KCNH4, KCNK2, KCNK7, KCNMB2, KCNMB4, KCNRG, KCNT2, KCNU1, KCTD15, KCTD19, KCTD2, KCTD6, KCTD9, KDM4B, KEAP1, KHDC4, KIAA1586, KIF18A, KIF1A, KIF1C, KIF21B, KIF24, KIF26B, KIF5A, KIF5B, KIRREL2, KLF1, KLF11, KLF12, KLF4, KLF9, KLHL10, KLHL20, KLHL33, KLK2, KLK3, KLRB1, KMO, KMT2B, KMT5A, KNSTRN, KPLCE, KPNB1, KRABD5, KRI1, KRT12, KRT13, KRT14, KRT15, KRT16, KRT17, KRT19, KRT20, KRT222, KRT23, KRT24, KRT25, KRT26, KRT27, KRT28, KRT31, KRT33A, KRT37, KRT38, KRT40, KRT9, KRTAP1-5, KRTAP16-1, KRTAP17-1, KRTAP2-3, KRTAP2-4, KRTAP3-1, KRTAP4-12, KRTAP4-6, KRTAP5-10, KRTAP5-7, KRTAP5-8, KRTAP5-9, KRTAP9-2, KRTAP9-6, KRTAP9-9, L1CAM, LACC1, LACTB, LACTBL1, LAGE3, LAMB2, LAMC1, LAMC2, LAMP3, LAMTOR1, LAMTOR2, LANCL1, LARGE1, LAT, LAT2, LAYN, LBH, LCAT, LCE1B, LCE1C, LCE1D, LCE1E, LCE3C, LCE4A, LCORL, LCT, LDAH, LDHA, LDLRAD3, LDLRAD4, LEFTY2, LHX9, LIF, LILRA4, LIMK1, LIN37, LIN9, LINS1, LLGL2, LMAN1L, LMNTD1, LMNTD2, LMO2, LPCAT3, LPIN3, LPP, LRP1B, LRP3, LRRC25, LRRC34, LRRC36, LRRC37A, LRRC37A2, LRRC3C, LRRC52, LRRC74A, LRRIQ4, LRRK1, LRRK2, LRTOMT, LSMEM2, LTA4H, LTV1, LUZP1, LY9, LYN, LYPD3, LYRM9, LYST, MACIR, MACO1, MACROD2, MAD1L1, MAGI3, MAML2, MANBA, MANF, MAP1LC3A, MAP1LC3B2, MAP3K11, MAP3K19, MAP3K2, MAP3K20, MAP3K8, MAP4, MAP4K4, MAPKAPK3, MAPKAPK5, MAPT, MARCHF1, MAST3, MCCC1, MCF2L2, MCIDAS, MCM6, MCU, MECP2, MED1, MED24, MEGF9, MEIKIN, MEIOSIN, MEOX1, METTL3, MFAP5, MFHAS1, MFN2, MFRP, MGAT3, MGAT5, MGAT5B, MGST3, MICAL1, MICU1, MIEF1, MIF4GD, MIXL1, MKKS, MLEC, MMP13, MMP16, MMP24, MMUT, MNT, MOBP, MORF4L1, MPHOSPH9, MPI, MPP1, MPPED2, MPV17L2, MRPL38, MRPL39, MRPL4, MRPL45, MRPS7, MSL1, MSR1, MSRA, MSRB2, MT1E, MTCP1, MTFR1, MTFR1L, MTHFR, MTHFSD, MTMR2, MTMR3, MTMR9, MTR, MTREX, MTRFR, MTRR, MTTP, MX1, MXD4, MXRA5, MYBPC1, MYC, MYCBP2, MYH7B, MYNN, MYO15A, MYO9B, MYOC, MYOZ1, MYRF, MYRFL, MYRIP, MYSM1, NAA10, NAA25, NAAA, NAALADL2, NAB1, NADSYN1, NAGPA, NALCN, NANS, NARF, NARS2, NBN, NBR1, NCAPG, NCF2, NCK2, NCKIPSD, NCOA5, NCOA6, NCSTN, NDFIP1, NDRG1, NDST3, NDST4, NDUFA9, NDUFAB1, NDUFAF1, NDUFAF2, NDUFS2, NEB, NEDD1, NEDD4L, NEK6, NEK7, NEMP2, NEU3, NEURL2, NEUROD6, NFATC2, NFATC2IP, NFATC3, NFIL3, NFKB1, NFKBIZ, NFXL1, NGB, NGEF, NHLH1, NIF3L1, NIPAL1, NIPAL3, NIPSNAP1, NIT1, NKAIN2, NKX3-1, NLGN4X, NLRP2, NLRX1, NMB, NME6, NMNAT2, NOA1, NOD2, NOS2, NOSIP, NOTCH1, NOTCH2, NOVA1, NPAS2, NPAS3, NPEPPS, NPIPB6, NPIPB7, NPR3, NPTX1, NPTX2, NR2F6, NR4A3, NRBF2, NRBP2, NRDC, NRG3, NRP1, NRP2, NRSN2, NSF, NSG2, NT5C, NT5C2, NT5C3B, NT5E, NTM, NTRK2, NUDT19, NUDT2, NUFIP2, NUGGC, NUP85, NUP88, NUPR1, NUPR2, NUSAP1, NUTF2, NXPE3, OAS1, OAS2, OAS3, OCEL1, OGFOD2, OIP5, OIT3, OLFML3, OLIG3, OMA1, OOSP1, OPN1SW, OPRM1, OR11H4, OR2B8, OR6S1, ORAI3, ORC3, ORMDL1, ORMDL3, OSBP2, OSGEP, OSGEPL1, OTUD3, OVOL1, OXA1L, OXER1, P2RY11, P2RY6, P4HA2, P4HTM, PA2G4, PAFAH2, PAM, PAPOLG, PAQR7, PARD3, PARD6A, PARP2, PBLD, PCDH11X, PCDH15, PCDH19, PCDH7, PCDH9, PCDHGB7, PCIF1, PCK1, PCNX1, PCNX2, PCNX3, PCSK9, PCYOX1, PDCD5, PDE12, PDE3B, PDE4A, PDE7A, PDGFRB, PDHB, PDHX, PDIK1L, PDLIM3, PDLIM4, PDS5A, PDZD4, PEBP1, PELI1, PELP1, PES1, PEX13, PEX3, PEX7, PFKFB3, PFKL, PGAP3, PGBD1, PGGT1B, PGLYRP1, PGM1, PHF2, PHLDB1, PHLDB3, PHTF1, PIGC, PIGK, PIGT, PIGU, PIK3CG, PINLYP, PINX1, PIP4P1, PITPNC1, PKD2, PKIA, PKIG, PKP3, PLA1A, PLA2G15, PLA2G2A, PLA2G2E, PLAT, PLAU, PLCB1, PLCB2, PLCB3, PLCL1, PLCL2, PLEK, PLEKHA1, PLEKHA6, PLEKHH3, PLEKHM1, PLLP, PLOD1, PLTP, PLXDC2, PLXNA3, PLXNB1, PLXNB3, PMPCA, PMS1, PNMA8A, PNMA8B, PNP, POFUT4, POGLUT1, POLB, POLR1D, POLR2B, POLR2C, POLR2E, POLR3A, POM121C, POMT2, POMZP3, POP4, POPDC2, POSTN, POU2AF3, POU2F1, PPARD, PPCDC, PPIL3, PPIL6, PPIP5K2, PPM1H, PPP1CC, PPP1R14B, PPP1R3B, PPP2CA, PPP2R1B, PPP2R3B, PPP2R3C, PPP5C, PPP6R1, PRAG1, PRDM2, PRDX6, PRICKLE2, PRIM2, PRKCB, PRKCI, PRKD1, PRKD2, PRKN, PRMT7, PROCR, PRORP, PROSER3, PRR12, PRR14, PRR5L, PRRG2, PRSS16, PRSS36, PRSS53, PRSS55, PRSS8, PSAP, PSD4, PSMA6, PSMB1, PSMB10, PSMD5, PSME3, PSME3IP1, PTF1A, PTGER4, PTGES3L, PTGES3L-AARSD1, PTPN1, PTPN2, PTPN22, PTPN7, PTPRC, PTPRD, PTPRH, PTPRK, PTPRM, PTTG1, PUF60, PUM2, PUS10, PXDN, PXK, PXMP4, PYCARD, PYDC1, PYURF, QPCTL, QTGAL, RAB1A, RAB23, RAB34, RAB39B, RAB3B, RAB3IP, RAB44, RAB5C, RABGAP1, RAC2, RAD1, RAD23B, RAD51, RAD9B, RAI1, RAI14, RANBP10, RAPGEF5, RAPGEF6, RARA, RARB, RARRES2, RARS2, RASA3, RASGRF2, RASGRP1, RASGRP3, RASIP1, RASSF1, RASSF5, RASSF6, RAVER1, RBFOX1, RBM17, RBM22, RBM43, RBM6, RBMS3, RCAN1, RCBTB1, RCC1L, RCN3, REEP3, REL, REST, REV3L, RFC2, RFLNA, RGL1, RGS1, RGS13, RGS18, RGS2, RGS21, RHOB, RHPN2, RIC8B, RILPL1, RILPL2, RIMBP2, RIT1, RLN2, RMI1, RMI2, RNASE1, RNASE10, RNASE11, RNASE4, RNASE6, RNASEH2B, RNASET2, RND2, RNF114, RNF121, RNF144B, RNF150, RNF167, RNF215, RNF217, RNF26, RNF40, RNFT1, RNH1, RNLS, ROR2, RORA, RP1L1, RPAP1, RPAP2, RPL10, RPL10A, RPL14, RPL19, RPL24, RPL27, RPL29, RPL3, RPL6, RPP14, RPP25, RPS10, RPS11, RPS14, RPS19BP1, RPS20, RPS24, RPS25, RPS6KA2, RPS6KA4, RPSA, RPTOR, RPUSD4, RSBN1, RSPH1, RSPH3, RSPO2, RTEL1, RTF1, RUFY2, RUNDC1, RUNX3, RYR3, S1PR5, SAA1, SACK1C, SACK1H, SAMD15, SANBR, SATB1, SBK1, SBNO1, SCAMP2, SCAMP5, SCARB1, SCARB2, SCN4B, SCN7A, SCRIB, SCRN2, SCUBE1, SCUBE3, SDC1, SDC4, SDE2, SDHC, SDR16C5, SEC14L5, SEC16A, SEC24C, SEC61A2, SELENOS, SELL, SENP7, SERAC1, SERBP1, SETD1A, SF3B1, SF3B2, SFXN2, SGF29, SH2B1, SH2B3, SH2D1B, SH2D4A, SH3BP2, SH3BP4, SH3PXD2B, SHE, SHISA5, SHPK, SHROOM3, SIGIRR, SIGLEC12, SIGLEC6, SIK2, SIM2, SIPA1, SIPA1L1, SIRAL1, SIRPB1, SIRPG, SIVA1, SKAP2, SKI, SKIL, SKP1, SLAIN1, SLAIN2, SLAMF7, SLC11A1, SLC12A4, SLC12A5, SLC14A2, SLC15A2, SLC15A4, SLC1A2, SLC1A5, SLC1A7, SLC20A2, SLC22A11, SLC22A5, SLC25A19, SLC25A28, SLC25A38, SLC25A6, SLC26A1, SLC28A3, SLC29A3, SLC2A13, SLC2A4RG, SLC2A9, SLC30A2, SLC35A1, SLC35E4, SLC35G6, SLC35H1, SLC36A1, SLC37A4, SLC39A4, SLC39A7, SLC41A2, SLC45A2, SLC52A2, SLC60A2, SLC68A1, SLC6A20, SLC7A6, SLC9A3, SLC9A4, SLC9C2, SLCO2B1, SLCO3A1, SLFN11, SLU7, SMARCA4, SMARCE1, SMCP, SMG7, SMIM3, SMIM35, SMIM8, SMLR1, SMO, SMPD2, SNAI1, SNAP47, SNAPC4, SNED1, SNORC, SNRNP35, SNRPA1, SNRPC, SNX14, SNX19, SOCS3, SOCS7, SORCS2, SOST, SOX13, SOX5, SPAG7, SPATA25, SPATS2L, SPDYE12, SPDYE5, SPEF2, SPINK2, SPINK8, SPINT1, SPMIP7, SPNS1, SPOCK2, SPP1, SPPL2C, SPPL3, SPRED2, SPRING1, SPRR1B, SPRR2B, SPRR2D, SPRR2G, SPRY3, SPRYD7, SREBF1, SRP54, SRRM5, SRRT, SRSF6, SSBP4, SSR2, SSR4, SSTR3, ST3GAL1, ST8SIA4, STARD10, STAT1, STAT3, STAT4, STAU1, STK25, STMN1, STMN3, STOM, STRN4, STUM, STX1B, STX3, STX4, SUCO, SUDS3, SUFU, SULT1A1, SULT1A2, SUMO2, SUPT16H, SVBP, SVIL, SYCE2, SYK, SYMPK, SYN2, SYN3, SYNGR1, SYNJ2, SYNPO2L, SYS1, SYT1, TAB1, TACSTD2, TADA2B, TAF11, TAF15, TAF7, TAFA2, TAGAP, TARS1, TASP1, TAX1BP3, TBC1D10B, TBCD, TBKBP1, TBX20, TBX3, TCEA3, TCERG1, TCF7, TCN2, TCOF1, TCP11, TCTN1, TDRD10, TDRD12, TDRD15, TEC, TEN1, TENM2, TENM4, TEP1, TERT, TEX264, TEX29, TFAM, TH, THADA, THEMIS, THOC5, THSD4, THSD7A, TIMCC, TIMM17A, TIMMDC1, TIMP4, TK1, TLK1, TLR4, TLR5, TM9SF2, TMA7, TMED2, TMED5, TMEM106A, TMEM116, TMEM130, TMEM158, TMEM163, TMEM171, TMEM176A, TMEM18, TMEM187, TMEM205, TMEM229B, TMEM232, TMEM245, TMEM255B, TMEM258, TMEM259, TMEM26, TMEM263, TMEM273, TMEM39A, TMEM47, TMEM63C, TMEM80, TMEM9, TMLHE, TMPRSS13, TMPRSS4, TNC, TNFAIP3, TNFRSF13B, TNFRSF21, TNFRSF6B, TNFSF11, TNFSF13B, TNFSF15, TNFSF18, TNFSF4, TNFSF8, TNIK, TNIP1, TNIP2, TNKS, TNNC2, TNNI3, TNPO1, TNPO3, TNS4, TOM1L2, TOP2A, TOX, TP53INP2, TPM1, TRAF1, TRAF3, TRAF3IP2, TRAF4, TRAK1, TRAPPC3L, TRAPPC4, TREH, TREX1, TRIB3, TRIM24, TRIM25, TRIM27, TRIM33, TRIM38, TRIM44, TRIM47, TRIM63, TRIM65, TRIM69, TRIM72, TRIM73, TRIM8, TRMT10A, TRMT11, TRPC3, TRPC4, TRPC4AP, TRPM3, TRPM4, TRPV1, TRPV3, TRPV4, TSEN54, TSLIG3C, TSNAXIP1, TSPAN33, TSPYL1, TTC23L, TTC28, TTC33, TTC34, TTYH1, TUBG2, TUFM, TWIST2, TXK, TXNRD1, TYK2, TYRO3, U2AF1L4, UBA52, UBAC2, UBAP1, UBASH3A, UBE2C, UBE2D1, UBE2D3, UBE2E3, UBE2K, UBE2L3, UBL4A, UBQLN4, UBXN2B, UBXN4, UGT3A1, ULBP3, ULK3, UNC13D, UNC5B, UPF3A, UPK1A, UPK2, UPP2, UQCC1, UQCR10, USE1, USP14, USP31, USP34, UTP20, UTP23, UTS2, UVRAG, VAC14, VAMP2, VANGL2, VASH1, VAT1, VAV2, VBP1, VDAC1, VDAC3, VIPR2, VKORC1, VPS11, VPS13C, VPS18, VPS28, VPS29, VPS37B, VRK1, VSIG10, VSIR, VSTM4, VWF, WBP1L, WBP2, WDFY4, WDR18, WDR6, WDR64, WDR73, WDR88, WFDC13, WFDC2, WFDC3, WFS1, WIPF2, WNK4, WNT3, WNT4, WSCD1, WWOX, XG, XKR6, XNDC1N, XPO1, XPO4, XRCC1, XRCC4, XRRA1, XTBD1, YDJC, YIPF2, YPEL5, ZAN, ZBED8, ZBP1, ZBTB2, ZBTB24, ZBTB32, ZBTB37, ZBTB7C, ZC2HC1A, ZC3H4, ZC3HAV1, ZC3HAV1L, ZDHHC1, ZDHHC11, ZDHHC16, ZDHHC22, ZDHHC7, ZFHX4, ZFP1, ZFP36L2, ZFP90, ZFYVE28, ZGLP1, ZGPAT, ZKSCAN3, ZKSCAN4, ZKSCAN8, ZMAT5, ZMIZ1, ZMYND10, ZMYND15, ZMYND8, ZNF165, ZNF184, ZNF185, ZNF212, ZNF219, ZNF260, ZNF300, ZNF322, ZNF335, ZNF365, ZNF382, ZNF391, ZNF423, ZNF436, ZNF451, ZNF576, ZNF589, ZNF607, ZNF646, ZNF648, ZNF664, ZNF668, ZNF691, ZNF713, ZNF76, ZNF768, ZNF783, ZNF875, ZPBP, ZPBP2, ZRANB3, ZSCAN12, ZSCAN16, ZSCAN2, ZSCAN23, ZSCAN26, ZSCAN31, ZSCAN9

Column: 41598_2023_32569_MOESM1_ESM.xlsx-S3_Table_MCODE_clusters-Unnamed_1
Caption: were in coding regions (3′UTRs, 5′UTRs, synonymous and non-synonymous) (Fig. 1B and Supplemental Table **S1**)  Supplementary Tables
Genes (352): ACOX2, ACTR2, ADCYAP1R1, ADGRL3, ADNP, ADORA3, AHI1, AMPH, ANAPC15, AP3B2, AP3D1, APEX1, APLP1, APOE, ARL17B, ARPC2, ARRB2, ASB16, ASIP, ATF6, ATP5PD, ATXN1, BAG2, BCL6, BRCA1, CA10, CARM1, CASP1, CASP10, CASP8, CASR, CCL17, CCND1, CCR10, CCR9, CD2, CD38, CD3E, CD5, CD74, CD86, CDC20B, CDH1, CEBPB, CENATAC, CENPL, CENPW, CEP192, CEP250, CEP72, CEP97, CHCHD2, CHD7, CHIT1, CLEC4D, CLEC6A, CNKSR1, COMMD7, CPPED1, CR1, CR2, CRHR1, CRYAB, CTSA, CTSH, CTXN3, CUX1, CXCL16, CXCR1, DCTN4, DDX27, DENND1A, DENND6A, DGKQ, DHX8, DLL4, DNM3, DNMT3L, DR1, E2F1, EEPD1, EIF3C, EIF3CL, EIF5A, EIF6, ELL, ELP1, ELP3, ENG, ENTHD1, ERCC1, ETV6, EXOC2, F5, FAM163B, FBF1, FBXO40, FBXW2, FCER1G, FCGR2A, FCHO1, FLNB, FLT1, FOXR1, GAK, GDI2, GEMIN4, GGA3, GIMAP1, GIMAP4, GIMAP5, GIMAP6, GIMAP7, GIMAP8, GOLGB1, GPR39, GRM4, GRM7, GTF2H1, GTF2H5, GTF3C3, GZMA, H2AX, H3-3B, HCLS1, HDLBP, HERC5, HIF3A, HSPBP1, HSPD1, HSPE1, HTR5A, ICOS, IFI16, IFI30, IFI35, IFI44L, IFI6, IFIH1, IFIT1, IFNG, IFT88, IL10, IL10RA, IL17D, IL17RD, IL18BP, IL1R1, IL2, IL21, IL27, IL6R, IL7, ILF3, INO80, INO80D, INTS11, IPMK, IPO5, IPO8, IRF4, IRF7, IRGM, ITCH, ITIH2, ITPR2, IZUMO4, JAK3, KCNB1, KCNG1, KCTD19, KCTD6, KDM4B, KIF18A, KIF1A, KIF1C, KIF24, KIF5A, KNSTRN, KRT12, KRT13, KRT16, KRT17, KRT19, KRT23, KRT31, KRT33A, KRT37, KRT38, KRT40, LAMC1, LAMC2, LAMTOR1, LAT, LCAT, LEFTY2, LTA4H, MAD1L1, MAPT, MED1, MED24, MKKS, MORF4L1, MRPL38, MRPL45, MRPS7, MTREX, MX1, MYOZ1, NBR1, NCOA5, NCOA6, NEDD1, NEDD4L, NEK6, NEK7, NEURL2, NEUROD6, NFATC2IP, NGB, NLRX1, NOTCH2, NPAS2, NSF, NT5C, NT5C3B, NT5E, NUDT2, NUFIP2, NUP85, NUSAP1, OAS2, OIP5, OR11H4, OR6S1, ORMDL3, OTUD3, P2RY6, PAPOLG, PARD6A, PARP2, PCYOX1, PDE3B, PDGFRB, PDS5A, PEBP1, PELP1, PIP4P1, PLA2G15, PLAU, PLCB1, PLCB2, PLCB3, PLTP, PNP, POMT2, PPIL3, PPIL6, PPP2R1B, PSMB10, PSMD5, PTGES3L, PTPN22, PUF60, RAB1A, RAD23B, RAD51, RARB, RBFOX1, RBM17, RBM22, RGL1, RHOB, RLN2, RNASE6, RNF215, RNFT1, RORA, RPAP1, RPAP2, RPL19, RPL24, RPL27, RPL29, RPP14, RPS11, RPS25, RTF1, SAA1, SACK1H, SAMD15, SCARB2, SDC1, SEC24C, SF3B1, SGF29, SH3PXD2B, SKI, SLC22A11, SMARCA4, SMG7, SMO, SNAP47, SNAPC4, SOCS3, SPPL2C, SRRT, SRSF6, STAT1, STAU1, STK25, STMN1, SUMO2, SUPT16H, SYMPK, SYN2, SYN3, SYNJ2, TADA2B, TEP1, TK1, TNC, TNFAIP3, TNFRSF21, TNFSF13B, TRAF3, TRAPPC4, TRIM24, TRIM25, TRIM63, TRMT11, TTC28, TUFM, UBA52, UBAP1, UBE2C, UBE2K, UNC13D, UNC5B, USP14, UTP23, VAMP2, VAT1, VAV2, VPS18, WBP2, WFS1, XPO4, YPEL5, ZBP1, ZC3H4, ZC3HAV1

Column: 41598_2023_32569_MOESM1_ESM.xlsx-S3_Table_MCODE_clusters-Unnamed_4
Caption: were in coding regions (3′UTRs, 5′UTRs, synonymous and non-synonymous) (Fig. 1B and Supplemental Table **S1**)  Supplementary Tables
Genes (356): ABT1, ACAN, ACSL6, ACTR1A, ADA, ADAM23, ADAMTS3, ADAMTS9, ADAMTSL1, ADAMTSL3, ADCY7, ADSS1, AGTRAP, AKAP11, AKT1, ALB, ALDH9A1, ALPL, AMT, ANAPC1, ANAPC16, APOB, ARHGAP45, ARHGEF7, ASB1, ASB15, ASB7, ATF4, ATG7, ATP23, AUH, BATF, BCL10, BCR, BRCC3, BRD7, BRIX1, C1QA, C1QC, C6, CACNA1S, CACNG3, CBX7, CCDC146, CCL15, CCL7, CCL8, CCNT2, CD9, CDC16, CDC25A, CDC37, CDCA2, CDKN1A, CEBPG, CENPQ, CEP290, CEP43, CHAMP1, CHCHD7, CHERP, CISD1, CISD2, CLCN6, CNDP1, CNGA1, CNGB1, CNIH3, COL4A2, COL9A1, COMMD8, COQ8A, COX17, COX6A2, COX6B1, CPS1, CPSF6, CX3CR1, CYLD, DALRD3, DARS1, DDX55, DKC1, DNA2, DNAAF10, DNAH10, DPYD, DPYSL4, DYNC1I2, DYNC2LI1, E2F2, EFNA5, EGFR, EGR2, EIF1AD, EIF2AK1, EIF3E, ELMO1, EPHB2, ERBB3, ERC1, ERCC8, F11R, F8, FAAP24, FANCE, FEN1, FHIT, FLI1, FUS, GAD1, GALNT2, GNG2, GPC5, GPN3, GPX3, GRIK4, GRIN3B, GSTA1, H1-2, H1-4, H1-6, H2AB1, H2AC11, H2AC6, H2AC7, H2BC11, H2BC12, H2BC15, H2BC17, H2BC3, H3C10, H3C12, H3C6, H3C8, H4C3, H4C7, H4C8, H4C9, HCFC1, HDAC7, HDAC9, HFE, HINT1, HMGN1, HS3ST1, HS3ST2, HSPG2, IBSP, ICAM1, IFT54, IFT81, IKBKB, IKBKE, IL11RA, IL18R1, IL1A, IL1B, IL1RAPL1, IL1RN, IL21R, IL36A, IL36B, IL36RN, IL38, IL4, INAVA, IPO9, IRAK1, ITGAD, ITGB1, ITIH2, JAK2, KCNMB2, KCNMB4, KCNU1, KEAP1, KIF5B, KLK2, KLK3, KMO, KMT2B, KMT5A, KPNB1, KRI1, L1CAM, LAMB2, LAMTOR2, LAT2, LIF, LIMK1, LRRK1, LTV1, MAP3K8, MCCC1, MCU, MECP2, MFN2, MGAT3, MGST3, MICU1, MMP13, MMUT, MOBP, MPP1, MRPL39, MRPL4, MSR1, MTCP1, MTRFR, MYO15A, MYSM1, NAA10, NAA25, NAB1, NBN, NCAPG, NCKIPSD, NDST3, NDST4, NDUFA9, NDUFAB1, NFKB1, NIT1, NME6, NOA1, NOD2, NOTCH1, NPR3, NRP1, NTRK2, NUP88, ORC3, OSGEPL1, OXA1L, P4HA2, PA2G4, PARD3, PES1, PEX13, PEX3, PEX7, PFKL, PGGT1B, PHF2, PIK3CG, PKD2, PLOD1, PLXNA3, PLXNB1, PLXNB3, PMS1, POLB, POLR1D, POLR2B, POLR2E, POLR3A, POM121C, POU2F1, PPP1CC, PPP2R3B, PPP2R3C, PRKCB, PRKCI, PRKD1, PRKD2, PRKN, PSMA6, PSME3, PYCARD, PYDC1, RAB3IP, RAC2, RAD1, RAD9B, RAI14, RARS2, RASGRF2, RASGRP1, RASSF5, REL, REST, RFC2, RMI1, RPL10, RPL10A, RPL14, RPL3, RPL6, RPP25, RPS10, RPS24, RPS6KA2, RPSA, RTEL1, RUNX3, SCARB1, SCN4B, SCN7A, SDC4, SEC61A2, SELENOS, SETD1A, SF3B2, SIGIRR, SKIL, SLC22A5, SLC25A6, SNRNP35, SNRPA1, SPP1, SREBF1, SRP54, STAT3, SYK, SYT1, TAB1, TAF11, TAF7, TARS1, TBCD, TCERG1, TDRD12, TERT, TFAM, TLR4, TLR5, TMA7, TNIP2, TRAK1, TRIB3, TRIM33, TSPYL1, U2AF1L4, UBE2D1, UBE2D3, UBE2E3, UBL4A, UBQLN4, UQCR10, USP34, UTP20, VBP1, VDAC3, VPS29, VWF, WDR18, WDR6, WDR73, WNT4, WWOX, XPO1, XRCC1, XRCC4, ZMAT5, ZNF768

Column: 41598_2023_32569_MOESM1_ESM.xlsx-S3_Table_MCODE_clusters-Unnamed_7
Caption: were in coding regions (3′UTRs, 5′UTRs, synonymous and non-synonymous) (Fig. 1B and Supplemental Table **S1**)  Supplementary Tables
Genes (118): AFF3, ALDH2, ANK3, ASAP3, BACH2, BANK1, BCAR1, BLK, BLTP3A, C1QB, C3orf18, CADM1, CAT, CCL22, CCNJL, CCR6, CCR7, CD226, CD40, CD44, CD6, CD80, CDC6, CDC73, CDH17, CLEC16A, COBL, COPA, CPSF1, CR1, CSK, CTLA4, CX3CL1, CXCR5, DGKH, DHCR7, DOK4, EIF1, ETS1, FAM167A, FBXW2, FCGR2A, FDFT1, FIGNL1, FLNC, GINS2, GRB10, GRM2, HEMK1, HSPA6, HYAL1, HYAL3, IHO1, IKZF1, IL12A, IL2RA, IL37, INPP5E, IRF5, IRF8, ITGAM, ITGAX, JAZF1, KLHL10, KRT14, KRT15, KRT20, KRT24, KRT25, KRT26, KRT27, KRT28, KRT9, LMO2, LYN, MCM6, MTHFR, NCF2, NOS2, OAS3, PLEK, POLR2C, PPP2CA, PTPN2, PTPRC, PTTG1, RARA, RASGRP3, REV3L, RGS1, RMI2, RNF40, RPTOR, SH3BP2, SIPA1, SKP1, SLAMF7, SLC15A4, SMARCE1, SNRPC, SPMIP7, STAT4, TCEA3, TCF7, TEC, THSD7A, TNIP1, TNPO3, TOP2A, TYK2, UBASH3A, UBE2L3, VANGL2, WDFY4, XKR6, ZNF365, ZPBP, ZRANB3

Column: 41598_2023_32569_MOESM1_ESM.xlsx-S3_Table_MCODE_clusters-Unnamed_10
Caption: were in coding regions (3′UTRs, 5′UTRs, synonymous and non-synonymous) (Fig. 1B and Supplemental Table **S1**)  Supplementary Tables
Genes (597): A1BG, ABCB5, ABCD2, ABT1, ACADVL, ACIN1, ACSL1, ADAMTS3, ADCY10, ADCY3, AGER, AGFG1, AGO1, AGO3, AGO4, AGPAT1, AHCY, AHI1, AHNAK2, ALDH1A1, ALDH8A1, ALDH9A1, ALOX15, AMD1, ANAPC13, ANAPC7, ANGPT2, ANGPTL3, ANK3, APOM, ARCN1, AREG, ARF4, ARHGAP11B, ARPC3, ARPC4-TTLL3, ARRB1, ARRB2, ARSB, ARSG, ASAH1, ASB14, ASL, ATF6B, ATG5, ATP2A2, ATP5MG, ATP5MJ, ATP6V0B, ATP6V1C2, ATP6V1D, ATP6V1G2, ATXN1, BAG2, BAG5, BCLAF1, BLK, BMI1, BOLA3, BRD2, C2CD3, C4A, CACNA2D3, CALML6, CALU, CBLB, CBX5, CCDC86, CCL17, CCL20, CCL22, CCND1, CCNE2, CCR1, CCR3, CCR5, CCR9, CCT6A, CCT8, CD226, CD274, CD2BP2, CD44, CD47, CD80, CDC7, CDCA7, CDH1, CDH18, CDH24, CDH3, CDH4, CDKL1, CDYL2, CENPL, CENPN, CENPQ, CEP63, CEP97, CERKL, CFAP74, CHEK2, CHTOP, CIAPIN1, CLSPN, CMC2, CNST, CNTN4, CNTN5, COL11A2, COL28A1, COL8A1, COL8A2, COPRS, CORO1A, COX6B1, CPB2, CPSF2, CREB3L4, CROT, CSF1R, CSNK1G3, CSNK2B, CTNNA3, CTSB, CTSO, CUL5, CWF19L2, CX3CL1, CXCL16, CXCR5, CXCR6, CYP4A11, CYP4A22, CYTH3, DAB2, DAPK2, DAW1, DCAF12, DCAF6, DCLRE1A, DCTN1, DCUN1D3, DDX39B, DDX46, DDX6, DHX15, DIS3L2, DLD, DLG2, DLGAP1, DLGAP3, DMXL2, DNAJA3, DNAJC1, DOC2A, DPY30, EDNRB, EEFSEC, EGFR, EIF2AK1, EIF2AK2, EIF2B3, EIF2S1, ELF1, ELOC, EML4, EPHX2, EPM2A, ERBB4, ERBIN, EREG, ERN1, ERO1B, ETS1, EVA1A, EXOSC4, F13A1, FAM168A, FAM20A, FAN1, FANCC, FBXL22, FBXW5, FER, FERRY3, FGF19, FGF2, FGG, FKBP9, FLNB, FLNC, FLOT1, FOXR1, FRRS1, GABBR1, GAN, GBE1, GDPD3, GFM1, GGH, GNB1, GNB5, GNG5, GNS, GP2, GPN3, GPR149, GPSM3, GPX5, GPX6, GRIA4, GTF2E2, GUSB, GZMA, H1-5, H2AC25, H2AX, H2BC12, H2BC13, H4C12, H4C13, HACE1, HAUS4, HBS1L, HECTD3, HERC1, HIP1, HLA-DQB2, HSP90AB1, HSPA1A, HSPA1B, HTR1E, HTR5A, HTRA2, HVCN1, HYAL4, IFI27, IFI44, IFNA21, IFNGR1, IKBKE, IKZF1, IL15, IL17RD, IL7R, IMP4, IMPA2, INO80E, INPP4B, INTS8, IRF5, ITGA3, ITGAL, ITGB2, ITGB5, ITPR3, JAK2, JAZF1, KALRN, KAT5, KCNG3, KCNJ2, KCNQ5, KCTD7, KDM4A, KIF24, KIF26A, KIF2B, KIF5C, KIFC1, KIFC2, KLC1, KLK7, KSR1, LAMA2, LAMP1, LRP1, LRRC39, LSAMP, LSM2, LSM8, LTA, LTB, LTBP1, LY6G6C, LYPD6B, MAEL, MAPK13, MAPK14, MAPK3, MAPK9, MARK3, MEF2A, MGAT3, MGST3, MLF1, MOB1A, MOB1B, MOCS1, MPHOSPH10, MPV17, MRPL13, MRPL48, MRPL55, MRPS21, MTNAP1, MYL12A, MYO1A, MZT2B, NAA10, NAF1, NBN, NCAM2, NDEL1, NEDD1, NEGR1, NEK2, NEU1, NEUROD6, NFATC3, NFKBIL1, NINL, NLGN1, NMUR2, NOS2, NOTCH3, NOTCH4, NPAS3, NPY1R, NPY2R, NPY5R, NR2F2, NRXN3, NTF3, NTPCR, NTS, NUDT2, OAS2, OAS3, OPN1SW, OR10A7, OR11A1, OR2B6, OR2H1, OR2J3, OR2L13, OR2M4, OR2M5, OR4K1, OR52A5, OR5AC2, OR5H15, OR5H2, OR5K4, OR5V1, ORC3, OXER1, OXGR1, P2RY2, P2RY6, P4HA1, PABPN1, PALS1, PAPOLB, PAQR5, PARP11, PARPBP, PDE2A, PDE4D, PDE7B, PDE8B, PDHX, PDIA6, PDXK, PELP1, PEX13, PFKM, PGBD1, PGR, PHC3, PI4K2B, PIK3C3, PIKFYVE, PIP4K2A, PKP4, PLA2G15, PLA2G7, PLAAT3, PLCB1, PLCB4, PLCD4, PLD4, PLK3, PMCH, PMS1, PMS2, POLA2, POLR1H, POLR2B, POLR2C, POU5F1, PPIB, PPID, PPP1CC, PPP1R11, PPP1R13B, PPP1R1A, PPP1R8, PPP1R9A, PPP2CA, PPP2R3C, PPP4R2, PRDX1, PRDX6, PRKCB, PRMT5, PRORP, PSMA6, PSMB11, PSMB5, PSMB8, PSMB9, PTAFR, PTGS2, PTPN18, PTPRC, PTPRK, PYGB, RAB17, RAB23, RAB3C, RAB44, RAB6A, RABGEF1, RAD23B, RAD51B, RAD9B, RAPGEF3, RAPGEF4, RASA1, RBM42, REPS1, RGS1, RNF11, RNF114, RNF169, RNF25, RNF5, RPAP3, RPF1, RPL10A, RPL3, RPL6, RPL8, RPL9, RPP21, RPS10, RPS18, RPS25, RPS27L, RPS5, RPS6, RPS6KA5, RPS8, RRP15, RSAD2, RSRC1, RTCA, RUVBL1, SART3, SCAND3, SCP2, SEC61A1, SENP1, SERP2, SERPINC1, SF3A3, SH2D4A, SHANK2, SIK2, SKIC2, SKIL, SKP1, SKP2, SLC12A2, SLC15A4, SLC30A9, SLC7A7, SLC9A5, SLCO2B1, SLIT2, SMAD1, SNRNP27, SNRPA, SNRPD3, SOD1, SORBS2, SPCS2, SPCS3, SRP54, SRPK1, SRRM1, SRRM3, SSR1, SSTR2, STAM, STAMBP, STAT1, STAT6, SURF6, SUZ12, SYNGR1, SYT9, TAB1, TAC3, TADA1, TADA3, TAP1, TAP2, TCF7, TCP11L1, TDRD5, TDRD6, TDRD9, TERT, TFB2M, THY1, TIAM1, TLR7, TNF, TNFAIP3, TNFAIP6, TNFSF10, TNIP1, TNKS, TONSL, TRIM22, TRIM5, TRIM6, TSLP, TTC27, TTK, TTLL3, TUB, TUBA3E, TUBAL3, TUBB, TWIST2, TXNDC5, TYW1, U2AF1L4, UBA52, UBE2G1, UBE2R2, UBLCP1, UBQLNL, UGDH, UGT2B4, UIMC1, URI1, UROD, USP25, USP3, USP37, USP47, UTP15, UTP4, UTP6, VAC14, VMA22, VPS29, VPS53, WDFY4, WDR36, WIPF3, WNT3A, WWC1, XCR1, XRCC3, YEATS4, YWHAE, YWHAH, YWHAQ, ZBTB11, ZFAND5, ZKSCAN3, ZKSCAN4, ZKSCAN8, ZNF24, ZNF396, ZSCAN12, ZSCAN16, ZSCAN23, ZSCAN30, ZYG11A, ZYG11B
